Paper: PMC3183751
Source: Rummagene, which extracts columns of genes from supplementary tables. Genes are given as human symbols even where the study used another organism, and not in the table's order.

Column: v1.xml-Table_5-Target
Genes (14): CD40, CD74, CD52, DKK1, TNFRSF10A, IL6, FCGR2B, SDC1, EGFR, IL6R, FGFR3, VEGFA, BST2, CD38
